Paper: PMC7768686
Gene lists read by software from the paper's tables and supplementary files (Rummagene). Names were converted to human gene symbols, whatever the organism studied; row order is not kept.

Column: pnas.2013542117.sd02.csv--gene_symbol; pnas.2013542117.sd02.csv--ensg
Genes (74): LHX8, SRSF12, SRSF1, CHRNB4, BMPR2, STAT5B, BMPER, STAT5A, ISL1, BMP8B, IL6R, SRSF11, BMP2K, CHRNA6, SRSF2, LIF, STAT3, CHRNA9, CHRM3, SRSF4, CHRNA1, SRSF7, BMPR1A, CHRNB2, SRSF9, CHRNA3, BMP5, BMP7, LHX6, SRSF5, CHRM1, JAK2, COLQ, BMP6, CHRNB1, PRIMA1, BMP2, CHRNA10, CHRM2, CHRNA5, BMP10, BMP4, CHRNA4, CNTFR, BMP15, SLC5A7, IL6ST, SRSF10, CHRNG, CHRM5, BMP3, CHRNA2, BMP1, SRSF8, CHAT, BMPR1B, STAT1, LIFR, SLC18A3, GBX2, CNTF, IL6, CHRNA7, ACHE, CHRNB3, BMP8A, BCHE, SRSF6, CHRM4, GBX1, NKX2-1, CHRNE, SRSF3, CHRND

Column: pnas.2013542117.sd03.csv--symbol
Genes (62): BMPR1B, CHRNB2, CHRNB1, SRSF1, CHRNA1, SRSF8, SLC18A3, CHRNE, JAK2, BMP2, BMPR2, SRSF3, SRSF4, BMP6, SRSF7, STAT5B, SLC5A7, CHRM1, CHRM3, BMP2K, BMPR1A, CHRNA10, BCHE, GBX2, STAT3, BMP8A, SRSF11, CHRNB4, CHRNA9, CHRNA3, CNTFR, LIF, CHRNA2, BMPER, CHRM2, STAT5A, SRSF5, IL6, PRIMA1, BMP8B, STAT1, SRSF2, CHRNA5, ACHE, NKX2-1, IL6ST, ISL1, BMP1, SRSF9, LHX8, SRSF12, CHRNA4, BMP7, COLQ, SRSF6, BMP10, SRSF10, LHX6, BMP4, IL6R, LIFR, BMP3

Column: pnas.2013542117.sd03.csv--ensg
Genes (61): BMP4, SRSF1, CHRNA3, LIF, SRSF9, JAK2, STAT5B, BMP10, IL6ST, SRSF10, BMP6, CNTFR, CHRNA1, COLQ, CHRM3, CHRNA2, BMPER, SRSF6, STAT1, ACHE, BMP8B, SRSF2, SRSF5, CHRNA9, CHRNE, IL6, ISL1, SRSF11, BMPR1B, CHRM1, SLC5A7, BMP1, CHRNA4, BMP2K, LHX6, SRSF12, BMP3, CHRNA5, SRSF4, SRSF3, SRSF8, BMP8A, CHRNB2, LHX8, BMPR1A, CHRM2, CHRNA10, BCHE, SRSF7, PRIMA1, BMP7, BMPR2, IL6R, STAT5A, SLC18A3, LIFR, STAT3, NKX2-1, CHRNB4, BMP2, GBX2

Column: pnas.2013542117.sd04.csv--symbol; pnas.2013542117.sd04.csv--ensg
Genes (34): GBX2, BMP1, SRSF3, BMP2K, STAT5B, NKX2-1, BMP2, SRSF5, BMP6, ISL1, BMPR1B, SRSF10, SRSF7, SRSF9, PRIMA1, LHX6, BMPR1A, BMPR2, STAT1, CHRNE, SRSF4, BMP3, CHRM1, ACHE, SRSF2, STAT3, SRSF1, CHRM3, BMPER, LIFR, CNTFR, LIF, IL6ST, SRSF6

Column: pnas.2013542117.sd07.csv--symbol
Genes (971): FOXP4, N4BP3, PPP1R15B, RBM20, SRCAP, TMCC3, LARP4B, TRAF4, CBARP, HNRNPA2B1, PTCH1, ZBTB43, ZDHHC3, SPTBN1, CCDC186, PDCD10, TRAK1, STX7, SND1, NCK2, KLHL9, HNRNPA0, PTCD1, RAB11FIP5, MCRIP1, CPSF7, PCSK9, UBE2Z, AKIRIN1, PRKCA, TPT1, EIF4E, PPP1R12B, SDF4, MMD2, STAT1, ORC4, BCL2L13, KCNMA1, WEE1, ZC3H14, DCTN5, FPGS, GPR137C, BASP1, SHH, ELK1, BTG1, RTN4IP1, LMTK1, ZFAND4, UBE2K, DYRK2, DPYSL2, SOX6, GGCX, CELF1, NFIB, COX7A2, CYTH3, HSPA6, MITF, NR2C2, RASGRF1, ATP2B3, PIAS1, MAX, MACIR, TTLL5, PRMT7, P4HB, ADARB1, MAPK6, STYX, AZIN1, UBQLN2, CACNA2D1, PFKFB3, PSD3, SLC7A11, PCNX1, HYCC1, NRXN3, PANK1, SMAD6, SGMS2, AMD1, CDON, DDX5, SLC4A8, RNF121, NFYB, BBOF1, DCUN1D5, NET1, SEMA4F, CSTF1, CNOT2, MAPK1, RBM41, OTUB1, COPS3, TFDP2, TSC22D2, CUX1, RAB43, SESTD1, BZW1, CLCN5, SELENOI, VWA1, HEY2, ESRRG, CDH11, STK4, IDH2, AIG1, LBX2, SRPK2, VAMP1, GRAMD4, PPARGC1A, SLC25A36, ARHGAP28, ZFHX4, CD72, CRADD, OGFOD3, TGIF1, GABRA3, LEF1, ZNF226, FXR1, LBH, ZNRF3, SRSF3, RSPO3, SEC22A, ST8SIA1, NKX2-2, UBE2J1, ARIH1, PPP1CC, HHIP, GABBR2, PSMD12, FOXN2, KAT7, PLEKHA8, POU4F1, RXRA, RPS20, SRSF6, TNFAIP8, REPS2, RAB2A, AHR, CNOT1, SBNO1, FOXP1, FOXJ3, NOTCH2, VEGFB, CENPP, TCF21, DBNL, TRNP1, BAZ2A, POLR3H, USP47, TXNRD2, AGAP1, GLIPR1, CNNM2, PDSS2, POU2F2, CTNNBL1, DNAJA2, CDC27, RAP1A, CLPX, PPP3CC, UBE2N, KCMF1, EOMES, USP34, STRIP1, RAP1B, SLMAP, DLGAP1, VMP1, KAZALD1, ZNF516, ID2, FMC1-LUC7L2, EEF1A1, ATG9A, PPP2CA, XPR1, ANKHD1, CDC42SE1, RPL24, BACH1, NISCH, NDE1, DOK6, UBE2B, RBM4, CNPY3, POC1B-GALNT4, PLXDC2, AKAP1, NRF1, PAIP2B, CSTF3, CLCN6, ECSIT, MIF4GD, SSR1, KPNA4, WDR26, CSMD2, TRPM7, RBM33, BAK1, KLF12, BTN3A2, UBE2E3, B3GNT9, TFAP2A, TOMM40, TCERG1, KCNJ6, HDLBP, LAYN, ABHD17A, MRTO4, EEF1AKMT3, VAMP8, CCNG2, CIAO2A, CHRNE, NFIX, PPIL2, BRWD1, TMEM65, SETDB1, NAA15, PEAK1, ERI2, ZMYM4, CASP2, SREK1, OTUD3, PCLO, TSC1, NECAP1, ZCCHC24, WIZ, FZD5, IKZF1, MXI1, TET2, PEG10, TRMT2A, FAM168B, PRTG, TSNARE1, TBX15, JPH4, FOXK2, PRDM16, EEFSEC, PLCXD3, NMNAT3, KLF7, KDM2A, YAF2, ZBED4, HAS1, HDIP1, SRSF7, INO80, TMED7, DSTN, CLCC1, TRA2B, B4GALT5, TARDBP, ZNF275, CCDC73, PIK3IP1, PRKAR2B, UBA2, NEUROD2, ATG13, PLEKHG3, LAMTOR3, HUWE1, SOX4, TLX1, UBE2R2, LIN54, ASTN2, FUBP1, NME1, DYNLL2, HYCC2, GPX3, XKR4, CDKN2AIP, ADCY2, ANGEL2, NHP2, WT1, RBMX, AKT3, BAZ2B, STK17B, CYP4F11, KCNQ5, RHOQ, PDS5A, AGFG1, DST, LTB, BRWD3, MARK4, PPARGC1B, LYSMD3, ANKFY1, OLA1, KCNB1, CREBZF, WRNIP1, GPRIN3, SNX22, NFIA, RNF44, EBF1, SAP30BP, AMBRA1, CHTOP, PRRX1, DHX40, SUMO1, SLC4A4, RORB, SKAP2, TMEM131L, CDCA2, PLEKHJ1, FZD4, SOSTDC1, ZNF362, CNNM3, KSR2, TM9SF2, SOCS6, ZC3H4, ADD1, NUDT4, RGS17, AK2, DAB2IP, CLIC4, NAA50, HCFC2, OARD1, MEIS1, NT5C2, SLC16A3, CADM2, TYSND1, PCGF3, ZNF703, LZIC, DIO2, URM1, TOB1, ELL, KDM5B, S1PR1, CDK19, ABI2, SNAP91, ULK2, EXOSC3, ADAM17, KCTD15, CNBP, CNOT9, MSL1, CALML4, MAPK10, NEU3, PABPN1, POLR2F, WDR41, RASSF7, ZFHX3, SEC24B, PAX6, MOB1B, ESYT1, DCC, TAF4, RSBN1L, LCOR, PLPP3, PIN4, QSER1, SNAPC1, CRLS1, OTUD4, MAT2B, GPR107, TSHZ2, HELLS, GBX2, ZBTB8A, GFRA1, PIN1, SEC31B, MSL2, OXLD1, ZEB1, KRAS, PIK3CA, EPOR, PDE7B, UBN1, TIMM8A, FAM222B, MAPK14, ELOVL6, NMT1, KDM7A, TNIK, USP38, BMAL1, PRR5L, PLXNC1, HOOK3, NRG1, ZMPSTE24, DRC4, SGMS1, HAPSTR1, SEPTIN7, PTGFR, RNF11, RGP1, PDE3B, SOX12, PRXL2B, OCIAD1, NFAT5, SUB1, DYRK3, MAF, OGA, VTI1B, SRP19, MRM3, FNIP2, RC3H1, NFE2L1, SLC8A1, PPP1R27, OLFM3, TRIM13, APP, CYGB, HOXD12, ARFGEF1, VMA12, MTHFR, UBE2W, SGCD, WDR82, TTC19, CRAMP1, QKI, CHD7, PGAP2, RFX3, CDKL2, BPTF, EPHA10, RAD23B, RNF19B, SDC2, PATJ, ANTXR2, BCLAF1, CYTH2, HDAC2, HMGCS1, GAB1, CORO2A, PPCS, EVX2, ARFGEF2, KIAA1549, SLC30A6, IRF4, CTIF, TRAF3, ERI1, ATP6V1C2, SCNN1A, SERTAD4, PBX2, ALDH1A2, INIP, SKI, SRRD, ADGRL1, UBFD1, POFUT4, ZNF512B, AASDHPPT, ISY1-RAB43, ETV1, NIPBL, LPGAT1, SNX11, VGLL3, TNKS2, ZMIZ1, UCK2, TENT4B, SEPHS1, PDCD4, CUL2, TNRC6C, BHLHE41, FOS, XYLT1, EN2, CAPZA2, BTN2A1, PTEN, CBLB, SPEN, RAB6A, RAB3IP, SRSF2, SCAF8, PTPRM, CDKN1B, TSFM, VPS52, TSC22D1, PPP6R2, UBE2I, ARHGEF12, CALB2, CLTC, UBE2E2, SLC29A1, MEMO1, ZDHHC9, SETD7, SNAPC5, TIA1, SMARCD1, SOCS2, HSP90B1, STRN, APPBP2, RPL23, UBE2H, NOL7, PSME3, NAA35, GOSR1, TNFRSF13C, SCMH1, DLGAP3, SH3PXD2A, SAR1A, PPP3R1, GRHL2, GINM1, RBM14, ZNF710, RBM19, LRRC57, ZC3H12C, SAMD12, LRRC7, TSLIG3A, OTX1, NTRK3, SMARCAD1, GOLGA3, LRRC8B, SAMD5, SFXN5, PDE7A, NBEAL1, GRAP2, PKNOX2, CNP, CCAR2, PLCG1, PAX5, SRGAP1, LRRN1, SREK1IP1, TAF1, YY1, MDM4, MYCBP2, USP15, SNAP47, CDC6, SERTAD2, ZNF644, KLHL3, NCK1, KHDC4, SYNCRIP, ARL5B, CDH2, ARK2C, ITSN1, SRSF1, NTPCR, TLE3, KLHDC10, TUBB6, MED1, CDK17, GPD2, FICD, ZNF503, CHST1, BMPR1A, GOLGA1, CPEB2, OVOL1, SDK1, RGMA, EMC7, KCTD3, METTL25B, STON2, KLF2, PHF13, MTSS1, NLK, LHX9, RPTOR, HMGB1, BLOC1S1, UBE2D3, AP5S1, MYNN, TMEM250, IGF2BP1, ETNK2, LGI2, SSX2IP, GPR85, BRF2, REEP5, ELAVL4, ZBTB11, KDM3A, WASL, NAP1L1, ZNF423, CAMK4, CAPRIN1, WARS2, GNPNAT1, GLG1, ADGRA2, ZFAND1, SF1, HDAC9, PRDM4, HNRNPA1, ZFAND5, SOS1, SP8, EIF5, RPS6, PPP2R1B, SHB, PRPF40A, CBX3, TOMM70, TMEM259, CRB1, CFAP44, RORA, AAK1, LCMT2, EED, LRRN2, CFL2, RAB8A, CTC1, ATP1B1, ARPP21, CAPZB, PCDH1, ZFP69B, CBLL1, MTDH, THAP1, ZFR, TMC6, CCNT2, SLC33A1, RPS6KB1, LSM2, USP6NL, ZNF451, SACK1G, FNBP1L, SLIT1, TASOR, RAP2B, ADAMTS17, FNDC3B, GNAI3, SETD3, C11orf24, SPINDOC, RELCH, RBMS1, CCDC171, TSPAN9, ZNF207, PDE12, CRK, AFF2, NCOA2, IKZF2, ARF3, SOCS5, STIM2, PTPRB, LUC7L2, RAB10, ELOVL4, FIGN, SMUG1, ONECUT2, QTMAN, CSTF2, UBD, PLXNA4, SH3BP5, AFF4, SCAI, NPAT, ELAVL3, ZNF81, NOS1, FAM131B, ERP44, DUSP22, CYRIB, ERBB3, NKIRAS2, CASP10, ENAH, CRKL, PAWR, SUFU, SEMA3A, USP36, MAPKAPK2, NOP9, CDH8, EIF2B3, IL6ST, NFYA, GAN, MSANTD3, TNFSF15, GPAT4, CHIT1, ZNF384, ARAF, EIF2S2, BICD2, HES7, NRIP3, GREM1, CLPP, PTRH2, PCSK5, MTMR3, TP53RK, PPM1B, WNT2B, EPHB2, SLC30A5, BDNF, ARHGEF7, BCKDK, SLC6A4, GCA, HIF1AN, BTN3A1, RSRC2, BCL9L, OSBP, SNX6, RNF144A, TSPAN12, CCNL2, CREB1, GLS, PSMB5, YOD1, HNRNPU, YBX1, WSB1, COL5A2, SP3, PDE3A, MPPED2, ADORA1, AGTPBP1, SPIB, WNT9A, PDPK1, LUC7L3, H3-3B, IRS1, MON2, ERBB2, FZD8, NDUFB9, NRG3, CSPP1, GABRB3, RCOR1, BTF3L4, MED20, DOT1L, SOBP, DCLK1, ENSA, NTMT1, RALB, ATP8B2, HNRNPK, ARL8B, PPM1D, MARCHF6, HSD17B8, TIPARP, MYLK, TRIP4, KCTD16, C11orf58, UBE2G2, TTI1, EXOC5, ZBTB20, ATG14, LRRC1, RCAN2, SSH3, PFDN1, SHOC2, DPF2, HIPK2, DCLRE1C, NEGR1, YWHAZ, PTBP2, FBN1, MTMR9, ZRANB2, PBX1, VAPA, FAM131A, AKAP6, MAP3K9, AMOTL2, PER1, CDK5R2, SFMBT2, MMP16, ESR2, MOSMO, HACE1, ESS2, RNF19A, ATP2A2, IL1RAPL1, BMPR2, GPATCH2L, YTHDC1, KPNA1, TRAPPC4, RNF146, INPP5B, MAP3K12, MRRF, PDXDC1, ZNF827, USP3, CLYBL, SMNDC1, DTNA, RAP1GAP2, MTF1, ISL2, LRRTM2, AIFM1, BTBD1, PRPF38B, TBR1, SURF4, METAP1D, PROSER2, RALY, MED31, CCKBR, SPECC1, TOGARAM2, ZNF280C, TSHZ3, MRPL49, SNRK, HOMER1, CAND1, ARHGEF2, ZIC3, PHC3, BEND4, UBE2L3, PTPN2, STMN4, ONECUT1, ROCK1, WTAP, UBE2G1, FGF14, SLC7A1, RNF41, AGO1, AGO3, FLRT2, BRMS1L, SMARCE1, CCAR1, FRMPD4, GMPR, GPC6, SMAD4, VPS18, PIM3, SLC44A2, CSNK1A1, RPS15A, ROBO2, SPRED1, PMPCA, TRIM71

Column: pnas.2013542117.sd07.csv--ensg
Genes (971): SRPK2, ROCK1, PRMT7, TMEM131L, WDR82, ATG9A, TTI1, TOGARAM2, SKI, ELK1, SND1, TMED7, EEFSEC, SP3, ZFAND1, NMNAT3, ULK2, ATG14, RXRA, BMAL1, CD72, ERI1, CFL2, TOMM40, MDM4, CSTF2, DSTN, KCMF1, FBN1, CDH8, METAP1D, CREB1, CTNNBL1, LRRC1, ZFHX3, BMPR1A, NOL7, TNRC6C, ARL8B, ESYT1, ZBTB11, NAA15, USP3, ASTN2, PPP2R1B, WASL, BRMS1L, ADGRA2, DLGAP1, TFDP2, CCDC73, TSC22D2, SNAP91, ZFP69B, PCNX1, PMPCA, TMEM65, ITSN1, ZBTB43, STAT1, BTG1, HNRNPU, SEC22A, GNAI3, CRKL, MYCBP2, TSPAN9, KLHL3, ETV1, CLPX, CELF1, EEF1AKMT3, OLA1, FZD8, GFRA1, ESRRG, PANK1, SEPTIN7, SGCD, SLC7A1, PTPRB, ZNF827, BCLAF1, RASGRF1, NDE1, CHST1, KRAS, SLC25A36, CDKL2, NRXN3, CSTF1, GABRB3, PPP3CC, SRRD, ZIC3, BRWD3, FOXP4, SH3BP5, LTB, USP15, LRRC57, WNT9A, HEY2, SRSF3, PRKCA, SLC29A1, LMTK1, SHH, NAP1L1, GINM1, FGF14, SNX22, SMUG1, ENAH, EIF2B3, MYNN, SAMD5, MED20, CNBP, UCK2, EMC7, PSMD12, SLC16A3, H3-3B, AHR, ARHGEF2, CLCC1, CLCN6, QKI, EPHB2, ARHGEF7, BHLHE41, ZC3H12C, CASP2, ARFGEF1, REPS2, SP8, MEMO1, CDKN2AIP, DAB2IP, CCKBR, PPARGC1B, ZNF384, ZNF503, TAF4, PDXDC1, ZC3H4, UBE2E2, TSNARE1, WSB1, CSMD2, HNRNPA2B1, OVOL1, LAMTOR3, CALB2, NECAP1, TSLIG3A, STK17B, ELL, NCOA2, AK2, HYCC2, MOB1B, NT5C2, PTCH1, ATG13, RAP2B, SOCS2, DCLRE1C, MRTO4, HES7, SPECC1, AASDHPPT, DCTN5, DST, MON2, SMAD6, CNNM3, PCGF3, P4HB, SRCAP, PDS5A, AKIRIN1, TOB1, ZNF423, ZNRF3, SLC7A11, TBR1, NBEAL1, SKAP2, SOCS5, ARHGEF12, TRAF4, KLHL9, MOSMO, CRLS1, RHOQ, CDK17, TSHZ3, CDC6, PDSS2, ONECUT1, SLC33A1, TENT4B, AZIN1, RNF144A, BRF2, RBM41, TGIF1, ZNF644, NME1, GABBR2, OGFOD3, B3GNT9, ATP8B2, QTMAN, LRRC8B, SDK1, PPP1R15B, HSD17B8, MAF, CDH2, BAK1, COL5A2, ZCCHC24, CNOT9, YOD1, SBNO1, DCC, ZNF275, ZBTB20, CCAR2, ZC3H14, IL6ST, WARS2, PSD3, ARPP21, DIO2, RNF11, PCLO, USP36, KCNJ6, ZFR, ORC4, SRP19, SOX6, YY1, PEAK1, PLCXD3, CYTH2, SOSTDC1, POLR2F, TET2, LRRN1, TNIK, SNAP47, SHOC2, CCDC186, EOMES, MAPKAPK2, OCIAD1, UBE2I, SLC6A4, SETD3, PPP1R12B, PTPN2, AGTPBP1, RNF44, SLC30A6, HHIP, VWA1, PIK3IP1, ROBO2, UBE2B, STIM2, RAD23B, CBLB, AFF4, ATP1B1, BDNF, RNF41, NOTCH2, CREBZF, PDE7A, NR2C2, PER1, SMARCD1, SOS1, MITF, DYNLL2, OTX1, PATJ, PDCD4, TSFM, NFYB, CDCA2, PRR5L, NEUROD2, SLMAP, QSER1, FNBP1L, TNKS2, BCKDK, HMGCS1, FAM131A, N4BP3, PAWR, CDH11, GAB1, KAZALD1, FOS, RNF146, CUX1, CBLL1, TNFSF15, XKR4, SRSF6, ADAM17, STYX, TOMM70, SH3PXD2A, RCOR1, GPC6, PAIP2B, PIN4, TYSND1, CCNT2, HOMER1, XYLT1, SETD7, CRK, INPP5B, RSRC2, PDE12, CYRIB, PLEKHA8, TMEM250, ANTXR2, AGO1, MRM3, TRIM71, EN2, CNP, ARIH1, SOBP, CYP4F11, FZD4, FLRT2, MARCHF6, ARAF, ADORA1, ZDHHC3, ELAVL3, NRF1, CNOT2, PAX5, PSME3, TRAF3, MTF1, CPSF7, RTN4IP1, PEG10, SLC8A1, OGA, DLGAP3, DTNA, SEC24B, LARP4B, SCAF8, BZW1, RALB, TBX15, PLXNC1, DBNL, PPM1D, SLC4A8, OTUB1, NRG1, ZNF451, EEF1A1, ZFAND4, KDM3A, LBH, UBE2Z, ELAVL4, TASOR, RFX3, SRSF1, FNIP2, PCDH1, SSX2IP, CSPP1, LUC7L3, CLCN5, KCTD15, SLC30A5, DUSP22, RBM19, HCFC2, HOXD12, TRMT2A, RBM14, BTN3A1, ADD1, HNRNPK, PTEN, PIAS1, EVX2, FOXP1, PFDN1, EBF1, NRIP3, LHX9, MTSS1, CCDC171, SPEN, SLC44A2, HNRNPA0, HOOK3, DOK6, BPTF, CSTF3, ZNF226, VEGFB, PFKFB3, ADGRL1, IRF4, HDAC2, SACK1G, CRAMP1, ZDHHC9, BLOC1S1, NOP9, SUFU, DPYSL2, SNAPC5, PDCD10, OXLD1, MTDH, INIP, ISY1-RAB43, SDF4, MAPK10, CAPZA2, CCAR1, ST8SIA1, WDR41, CCNG2, SREK1, SMNDC1, THAP1, OSBP, RPS15A, CDC27, DPF2, LIN54, GCA, PRPF38B, CDK19, PIN1, FICD, SPRED1, BAZ2B, EXOC5, TRNP1, AKT3, RAB10, SERTAD4, PTPRM, TRPM7, CENPP, PPM1B, RSPO3, WT1, DYRK3, USP38, CAPRIN1, CALML4, ABHD17A, WRNIP1, BTF3L4, TMCC3, KCTD3, BCL2L13, CCNL2, RPS6KB1, ZNF710, NISCH, PTBP2, SOX12, KPNA4, BTBD1, ARFGEF2, STMN4, AIFM1, MED31, TP53RK, BICD2, RCAN2, PHF13, CNPY3, VAMP1, SEMA4F, IL1RAPL1, SHB, HDIP1, TIMM8A, MTMR9, PRTG, USP34, RPS6, SEMA3A, UBE2W, PDE3B, PIK3CA, FAM222B, SUMO1, TUBB6, PRDM16, LSM2, NKX2-2, B4GALT5, CNNM2, MPPED2, KDM5B, MTMR3, UBA2, C11orf58, RPL24, METTL25B, RGS17, PBX2, MACIR, RALY, LRRC7, AGO3, HNRNPA1, GABRA3, RPL23, SCNN1A, GPD2, CADM2, TRAK1, CLIC4, RNF19A, MXI1, KLF12, OTUD3, RAB8A, BCL9L, SOX4, CIAO2A, NKIRAS2, SAR1A, ZNF207, PPP1CC, STRN, SPTBN1, FUBP1, KLF7, IDH2, SRGAP1, ATP2A2, RPS20, UBN1, UBE2J1, PWWP3A, ZFAND5, PHC3, GLS, GMPR, KLF2, BTN3A2, ZBED4, SYNCRIP, POU4F1, NTRK3, RAP1B, ZMPSTE24, MAP3K12, AMD1, BASP1, SEPHS1, NUDT4, RAB2A, KCNMA1, ETNK2, TSC22D1, AMBRA1, TSPAN12, NFIB, SNRK, ENSA, TRIM13, ATP6V1C2, CLYBL, TMEM259, TAF1, GOLGA1, RPTOR, UBFD1, PRRX1, CASP10, NFE2L1, CUL2, KIAA1549, ESR2, UBE2G2, NFIX, MEIS1, MAPK14, MIF4GD, HYCC1, LUC7L2, UBE2L3, FPGS, NOS1, PPP2CA, CYTH3, TARDBP, CPEB2, SMARCAD1, PTCD1, SGMS2, BEND4, BMPR2, LBX2, NET1, TM9SF2, HSPA6, ARHGAP28, ZRANB2, RAB3IP, BRWD1, TTC19, FXR1, PLXDC2, ESS2, ZNF280C, HIPK2, PDPK1, PPCS, NAA50, NPAT, NTPCR, TLX1, POLR3H, UBE2E3, HAS1, REEP5, ABI2, PPP6R2, XPR1, ADARB1, GPATCH2L, ARL5B, LZIC, PRKAR2B, MAP3K9, TCERG1, CHIT1, NAA35, PPIL2, TRA2B, NFIA, WNT2B, SEC31B, TRIP4, NFYA, JPH4, ALDH1A2, WDR26, STX7, HSP90B1, SNAPC1, ARK2C, GLG1, CDC42SE1, MSANTD3, SSH3, GRAP2, ZNF516, FMC1-LUC7L2, MARK4, VAPA, MCRIP1, HIF1AN, DNAJA2, DRC4, GPR137C, DHX40, SNX11, TNFAIP8, CAMK4, SRSF2, GRHL2, CORO2A, SFXN5, DYRK2, URM1, UBE2K, ZFHX4, GGCX, RNF121, EPHA10, LEF1, TNFRSF13C, PLCG1, GOSR1, RBM20, ERBB2, NTMT1, KDM7A, HMGB1, CLTC, VTI1B, YTHDC1, KCNQ5, CACNA2D1, RGMA, VMP1, OTUD4, ERI2, NMT1, SFMBT2, RASSF7, FRMPD4, TMC6, KDM2A, SGMS1, SCAI, FOXN2, IKZF1, KHDC4, CDKN1B, MRPL49, FZD5, ANKHD1, MAT2B, POFUT4, PLXNA4, YAF2, OARD1, ELOVL4, APPBP2, SETDB1, POU2F2, NEU3, SMAD4, ERP44, AKAP6, CTC1, ID2, UBQLN2, NEGR1, C11orf24, PLPP3, SRSF7, COX7A2, NCK1, TSC1, STK4, CRB1, PROSER2, CNOT1, PRXL2B, CFAP44, GPAT4, ZNF512B, YBX1, AGAP1, LRRTM2, FAM168B, PRDM4, SUB1, EED, PTGFR, DOT1L, ZMYM4, ECSIT, BACH1, HDAC9, SF1, EIF5, UBE2D3, MED1, LRRN2, HUWE1, PABPN1, PPARGC1A, CSNK1A1, PAX6, FOXK2, MMP16, NRG3, CYGB, SDC2, ZNF703, ANGEL2, SPINDOC, VAMP8, SELENOI, WIZ, TXNRD2, RSBN1L, DDX5, KCTD16, CAPZB, CAND1, GAN, LYSMD3, MAPK1, SREK1IP1, PRPF40A, RELCH, ZNF81, ELOVL6, IRS1, UBE2R2, RAP1GAP2, SERTAD2, WEE1, AFF2, RNF19B, RAP1A, COPS3, ZEB1, S1PR1, SAMD12, CRADD, VPS18, ADAMTS17, RAB43, MSL2, ZNF362, ZBTB8A, SNX6, RBM4, CHD7, TFAP2A, KLHDC10, UBE2N, SLIT1, RBM33, KAT7, POC1B-GALNT4, NDUFB9, UBE2H, LGI2, WTAP, CLPP, HACE1, ONECUT2, SPIB, UBE2G1, INO80, MMD2, LCOR, FAM131B, PDE7B, KCNB1, RBMX, PPP1R27, PTRH2, ERBB3, ARF3, DCLK1, MSL1, PKNOX2, RC3H1, UBD, PCSK5, KPNA1, RORB, SCMH1, GOLGA3, GBX2, CBARP, SOCS6, CDON, GPR85, MYLK, OLFM3, ADCY2, CBX3, MTHFR, MAPK6, NLK, SSR1, NHP2, TIPARP, AAK1, PPP3R1, SMARCE1, LCMT2, RAB11FIP5, TRAPPC4, VGLL3, PLEKHJ1, DCUN1D5, BTN2A1, RGP1, EXOSC3, NIPBL, FOXJ3, GPX3, STON2, PLEKHG3, ZMIZ1, GRAMD4, LAYN, NFAT5, AP5S1, PIM3, FIGN, AIG1, CDK5R2, GPR107, SLC4A4, EIF2S2, VMA12, RBMS1, MRRF, GLIPR1, AMOTL2, LPGAT1, SAP30BP, BAZ2A, ISL2, KSR2, HELLS, TCF21, HAPSTR1, IKZF2, PDE3A, TSHZ2, SURF4, APP, CHTOP, PBX1, PGAP2, STRIP1, RAB6A, MAX, VPS52, GPRIN3, USP47, IGF2BP1, FNDC3B, TTLL5, BBOF1, PSMB5, YWHAZ, TIA1, HDLBP, NCK2, TPT1, CHRNE, ANKFY1, USP6NL, TLE3, RORA, PCSK9, AKAP1, EPOR, EIF4E, ATP2B3, AGFG1, GNPNAT1, SESTD1, CTIF
